Paper: PMC7867440
Source: Rummagene, which extracts columns of genes from supplementary tables. Genes are given as human symbols even where the study used another organism, and not in the table's order.

Column: DM2021-8832478.nxml--Haplotypes
Caption: was ACA (20.26%). However, no statistically significant difference between those two groups was detected (**Table 4**)  VDR haplotype frequencies in healthy individuals with FH of P-CAD and controlsAAAAAGACAACGGAAGAGGCAGCG
Genes (5): DOCK11, GAA, GCA, GCG, MPG
